Source: Rummagene, which extracts columns of genes from supplementary tables. Genes are given as human symbols even where the study used another organism, and not in the table's order.

Genes (14): RGS10, RGS11, RGS12, RGS16, RGS17, RGS19, RGS2, RGS20, RGS3, RGS4, RGS5, RGS6, RGS7, RGS8
Column: 12935_2023_Article_2932.nxml--Role_of_RGS
Caption: GPCRs, RGS proteins are also widely expressed in many cells and tissues in humans [**1**]  Summary of the roles of different RGS proteins in cancersTumor InitiatorRGS2RGS3RGS4RGS5RGS6RGS7RGS8RGS11RGS16RGS17RGS19RGS20Tumor SuppressorRGS10RGS12

Paper: PMC10148553
